Paper: PMC10033758 (part 3 of 4)
Gene lists read by software from the paper's tables and supplementary files (Rummagene). Names were converted to human gene symbols, whatever the organism studied; row order is not kept.

Column: Table1.XLSX-H226HvsN20-Unnamed_6
Caption: Click here for additional data file
Genes (1978): SHFL, POLR2E, MOB1A, PNN, MAPKAP1, CERCAM, COG7, MMP15, POLR1E, CDK10, FGF18, CHID1, THSD1, HSPA2, MDH1, SLC25A44, PIGS, GLMN, TIMM17A, CYP4V2, PDE12, ZNF462, EIF3K, STX11, SLC8A1, CCND1, MRPS23, EXPH5, NFYB, OLFM1, IP6K3, POLR3H, RPE, GAB2, ATP6V1H, CALM1, ARHGAP1, NFIL3, CMKLR2, INTS6L, ACKR3, MARK2, AKIP1, CMSS1, TRIM28, NDUFA9, EIF3F, SYDE1, DCAF1, CNN1, PABPC4, ATP6V0B, LEPROTL1, FBN1, ADGRG3, ADGRG2, SFXN4, TIMM50, CLCA2, NUDT9, DIRAS3, BHLHE40, PTPMT1, POLR1C, CDH24, TIMCC, CPNE2, ILF2, ANTKMT, HINT1, CHI3L1, EEIG2, EHD1, EXT1, EEIG1, SIGMAR1, AKR1A1, UQCRH, CACYBP, PSMD1, RPL10A, WDR3, MREG, CLDN15, LMO4, SMARCD1, TUT7, HNRNPH2, BCS1L, VEGFC, TFRC, WNT5A, DNM1, BACH1, SLC2A1, RPL22L1, OTUD1, PCSK7, EML4, PIEZO2, NUP88, SYDE2, TNC, COX5A, UNC119, ETS2, TMOD1, GATD1, LRRN1, PABPC1L2B, MTUS1, PPM1H, TMPO, RMI1, CCT7, CYB5R4, LRRFIP2, PDGFRB, FADS2, DHX15, DPP10, GLMP, SCRN3, CLSPN, EIF3J, PI4KA, BORCS7, DDX20, HARS1, CAV1, CREB5, RIOX2, FBXO9, CCNY, GET1, RCC2, HNRNPM, CHTOP, PPP2CA, RDH13, GTF3C6, GLRX2, POLR2B, PDGFC, SERPINH1, ZBED5, OXCT1, ARHGAP17, DPP3, RPL35, TMEM138, ZNF546, EMP2, CAP2, SCML1, C8orf33, ACOT1, SAE1, IPPK, PDLIM4, COPS9, MXI1, EEF1E1, LUC7L3, ADD2, PHF11, DBI, HLTF, TDRD7, TNIP1, RCHY1, SSRP1, RUBCNL, SMIM13, PANK1, KCMF1, PPM1B, ICMT, MICAL3, SLC25A5, ALYREF, TOP1, ATP6V1B1, GPC6, HDGF, SLC35A4, COL1A1, TRIM26, UBXN8, TMEM216, SNX16, SPCS3, EPB41L3, PDPN, CEMIP, SLC35F6, CENPV, MTHFD1, ARGLU1, MFAP4, SINHCAF, PPP2R5B, NAPA, PBX1, NPPB, PEPD, SLC25A22, COQ2, DUSP4, OAS3, MRPS12, CCNG2, CNPY4, ADSL, MUC1, SRSF7, MUL1, WNT2B, TRAF6, IL6, DDX39A, APLF, BNIP3L, NACC1, LAMB1, TANC2, SRM, S1PR5, EVC2, PPT1, IDH3A, PGAM5, CYC1, SUMF2, GDI1, NFIA, HIGD1A, TRIM27, ALDH1A3, NFKB2, CACNA2D3, UFC1, SELENOI, MCM7, BTF3, TNNC1, PDE4DIP, G3BP1, PCBD1, METAP2, ABHD17B, AKT3, NNT, SLC7A8, LIMK2, GPNMB, ZNF618, DUSP16, ZNF630, CHCHD4, LY6G6C, UBA1, PCNA, IL22RA2, POLR2K, THUMPD1, CDK2, ACTN4, GPC4, GHR, PSMB5, PA2G4, CHAC2, ANKRD29, NUP43, STRA6, LETM1, TIMELESS, DCLK1, KMT2E, MRPL51, SLC19A1, SH3BP5, IGFBP7, LRRC8C, SAA1, PHGDH, TLE4, KRT34, PLPP3, SLC38A6, MFAP5, SCARA3, GINS2, VKORC1L1, SELENBP1, COX7B, TRIAP1, FASTKD1, GSS, MOB3A, NUP188, FEZ1, INHBB, PRDX6, WLS, ERI1, NOP58, TSPAN18, TALDO1, PKP2, BANF1, PTMA, SLC71A1, GALNT9, SRSF10, DLG4, GGT5, GFM1, HDAC2, NOL6, IFIT3, PSMA5, STON2, TRIM58, EIF2S3, IDH1, VGLL3, ATP13A1, LDAH, TIGD2, IFI44L, MPV17L2, ATXN2, TDG, DNAJA3, IL7, UXS1, RMND5A, PNRC2, CTH, NDRG1, LYRM1, RPA1, MTCH2, GOPC, COX6B2, PRADC1, RAB5IF, SDHC, THBS2, ALDH5A1, ST3GAL6, ELOVL6, RSRP1, IMPDH2, C4orf46, IGFBP6, ADAMTSL5, BLOC1S1, UBTD1, HSP90AB1, QPCTL, RPL6, PAPSS2, PPP1R18, GGCT, FHDC1, ATRNL1, RPS15, RBMS3, EFTUD2, RFTN1, MANEA, IL2RA, ATP5MC1, POLH, BYSL, GJA5, TXN2, TGFBR3, ARL4D, TCP11L1, PTPN13, CTPS1, DAGLA, PNRC1, LDHB, SLC19A2, UBTF, STIP1, RABEPK, EIF3G, TFDP1, ZNF174, IVNS1ABP, ABHD14A-ACY1, NAPEPLD, LPCAT2, PTGDS, SSB, MAP3K12, PGBD2, APRT, CXCL16, AIMP2, NAXE, BHLHE41, RNF213, MLEC, CEMIP2, HAUS6, UBA6, DKK3, NDUFB5, COASY, LDB1, PSMB7, OR2W3, CDT1, GRHPR, TIPARP, SATB1, TARDBP, MXRA7, ACIN1, INHBA, DNAH5, HSPA9, CXXC5, TAS2R31, CDK4, SRGAP2B, TGFB1I1, SLC38A12, TRAP1, SNTB1, SMARCD3, DOP1A, NCLN, PLS3, CYP24A1, PSMD8, RUVBL2, SLC25A33, PTCD3, FBL, IGF1R, RBPMS2, BCL7A, PUM3, PIGM, MTRR, IDI1, COMMD4, HOXA7, RPS16, OR2L2, NSMCE1, CS, PACS1, HSPA4, HKDC1, SLC39A1, STK4, BMPER, AHSA1, USP2, ANKRD12, SCRN1, ABCE1, MCM4, CSMD3, MRPS27, NMRK1, POLE4, COA8, RAB8B, TLCD2, SETSIP, ARSI, HDAC1, VARS1, PEX11B, HACD2, RASSF4, CREG1, MRPS28, ORC1, KIAA1328, TRIM29, MRPS7, NCR3LG1, HPD, ATP5MC3, ANKRD36, SLCO2A1, UST, GGA3, SAR1A, ILF3, ANKRD36B, CYP2J2, KMT5C, ZMPSTE24, UHRF1, METTL21A, TNIK, HEATR1, TAF10, AMD1, BICC1, MXRA5, PDGFD, LYPLA1, ADARB1, DNAJC19, UBL5, EPSTI1, NAA38, TRPC1, NCKAP5, PRMT7, SVIP, GBE1, ARHGAP8, RNF122, DDX56, HOMER1, KDM4B, KLF5, SERAC1, ZNF326, NUAK1, NOX1, XAF1, SOCS2, PTPRQ, PPP1R3B, KLHDC10, PITPNA, RAB34, STARD7, PTGES, STAM2, FMR1, PSAT1, DAB2, SMUG1, CRMP1, ST3GAL5, COQ9, RFWD3, NQO1, ERLIN2, KCTD10, MRPS15, SNX33, OGDH, ATG101, RDH11, MICOS10, CHP1, SLC22A5, AHCY, PLAT, PLXNC1, GID4, CDKL1, IRAK2, EVA1C, ACOX1, CSDE1, IFIT1, ATP2A2, ATP6V0D1, MMAB, PPP1R3C, AMHR2, RXYLT1, DTNB, TNNT1, GLYR1, NUDT5, NBN, WWC1, RANBP1, OR2AK2, MPDU1, ALAS1, GFUS, VAMP1, PDP2, WDHD1, LAMA3, CYREN, IVD, PFAS, PRR5-ARHGAP8, ACO2, NDUFA1, IL1RAP, SLC47A1, NTAN1, ADH5, NSMAF, VPS45, RPLP0, AKR7A2, DDAH1, MAL2, NDUFB3, CSTF3, CHD1L, CHORDC1, IER3, CYSTM1, E2F4, TMEM42, CD74, CAMK2A, VSTM1, BAZ1A, SLC31A1, MT1E, SFTPD, DNAJB2, FEN1, TMEM236, RCAN2, MICAL2, ARHGAP30, IPO4, TMEM44, OR2J2, ZSCAN31, SLC16A2, CDK5RAP3, HIF1A, SNAPC1, PDCD11, DFFA, ALOXE3, TMEM97, RASSF3, DLC1, HCK, C4A, RBM14, PTPRM, STAM, INSIG1, MFGE8, OTUD3, SLAIN1, TFAM, UROD, GSTK1, AGPAT5, CYB561A3, IFNGR1, P2RX7, NOMO2, BNC2, SCD, CADM1, ABTB2, TAF9B, CCT5, MGLL, RLF, GKN1, NELFCD, CYCS, STOX1, EIF2B1, PIGW, NSF, MAGED1, APOO, CD99, ACLY, UQCC2, FNDC10, ZHX2, NARS2, BMP2K, AGFG2, PAK1IP1, PPIL1, NOP16, ANAPC7, B4GALT5, PRG4, ALKBH7, KIAA1217, FAM117A, WNT4, CDCP1, GATM, MRPL50, FAM221A, PCBP3, ST13, MEPCE, LIFR, DHODH, STK26, LOX, SAMM50, ATP5F1D, MRPL13, DIMT1, SRPRB, CACNB1, PRKCA, HNRNPD, FAM114A1, SEPHS1, TOMM22, RBMX, NUP210, ALG3, ADGRE5, RSPO1, CSTF2T, HSPH1, EIF3L, HSPE1, TMEM164, DCPH1, TAF15, WDR77, ACTB, DAGLB, KMT5A, NDUFAF4, FAM110A, SPNS1, SPMIP4, QRSL1, PSG9, PLCXD1, REC8, UBE2Q2, ATP8B1, SLC1A5, PANX1, DOLPP1, NDUFA10, SEMA5A, MCCC2, LGALS3, MT1F, AACS, TMCO1, AK4, ANKRD13C, IMP4, NNMT, EPPK1, ADAM12, CRIP1, SLC46A1, PCYOX1L, F2RL2, CTSC, NT5DC2, ZNF219, POLR2L, PTK2B, JCAD, SLC2A6, SYNPO, TNRC6A, CTPS2, ERVFRD-1, SDC1, DYSF, RIC8B, FNDC3B, XRCC5, MEMO1, PEAK1, BAIAP2, EIPR1, ZBED2, PSME3, NOLC1, SUV39H2, C4orf36, NDUFB9, PSG5, RGS5, WARS2, PPP1R10, GATD3, C1QBP, CPEB2, TRIO, ANKRD36C, PRPF38A, L2HGDH, CORO1A, HOGA1, APH1B, SRGAP2C, MMP16, LYRM4, STARD5, TMEM192, CSTF2, C4B, TENT5A, MED15, FABP5, STARD10, CLK2, MCFD2, MTA2, OXNAD1, PSG11, MAK16, SSBP3, LHFPL2, TNFAIP8, PHKG2, SPX, ETHE1, HSD17B4, RNF38, TNFRSF11A, NEURL1, NR1D1, HMCES, APMAP, SLC25A11, NEGR1, ZNF175, GYPC, EIF4B, SLC5A11, ATP13A3, PRORP, ACP1, DDIT4, MSRB1, SHB, CHD5, PRKCI, IFIH1, SFXN3, ENPP1, SOWAHD, VCP, ECHDC1, TIMM13, LSM5, TRIM24, AAMP, TSLIG1, DMAC2L, CYRIB, IGSF9, CIRSR, EBPL, ATP8B2, EIF3E, SFPQ, RMDN3, RNF19B, AGPAT3, FBXL5, KLK5, GPAA1, TRMT1, ZNF570, CASP3, RAE1, DNPH1, PARP1, NT5C2, ALKBH6, UNC5B, KLHL4, NREP, ZNF780B, C1orf21, IGF2BP3, TGFA, POLDIP3, NLRP3, HFE, STMN3, POMK, ERG28, MARS2, HS2ST1, RBM25, CRHR1, PGM2, CMPK1, LRRC37B, DNAH11, NIPAL2, CLCC1, STIM2, PSMB3, SLC25A12, MSRA, PMPCA, HEG1, DGKD, PDHA1, CDH8, SMARCD2, BRAT1, NOAZFP, SMARCA4, RPS10-NUDT3, METTL17, ITIH5, CYP51A1, PML, CCNL2, USP5, SCFD2, ITPA, TRAFD1, PWP2, ATP5ME, COXFA4, H2AZ1, BCAM, UQCRFS1, DUSP23, CD274, MX1, ACP6, SCAF11, RRAD, XPO5, ARV1, IL1B, SLC39A8, PSTPIP2, BZW2, ZNF76, MCM6, RNMT, AP3S1, BUD23, TRAF7, URM1, APEH, CLEC16A, COX6A1, DLAT, PLXNA3, PTBP3, SLC4A11, SNRNP70, ITGB3, PARP14, LRP8, PHF21A, PLXNB1, KLF10, LACTB2, PRR5, CCT6A, G6PD, PARK7, LRRN4, GPX8, IL21R, CD82, TRAF1, HNRNPR, NASP, ADAMTS5, PFKM, GPATCH4, ZNF367, RER1, BBS5, PRKDC, RELB, DAPK2, DMAC1, IMMT, PPFIA4, PLPP2, CDK11A, RRM1, FDFT1, MBOAT2, SPRING1, PRKCG, UACA, SNAI2, CLINT1, C5orf46, NOL11, DNER, LRIG1, ACY1, NR3C2, ESCO2, SMG6, HP, PRMT1, KLF11, TIMM8A, GSTM3, DHX9, ACTR3C, YEATS2, SPIDR, DLD, RCN2, DLX4, KCNMA1, UTP20, SAMHD1, ELOVL5, MMP2, UQCR11, LSM4, SLC25A13, MORC3, BLTP3A, TRIP10, PNPO, TOE1, PDK1, AHCYL1, ENO2, CFH, TIFA, CD68, WDR41, PLXDC2, KLHL23, KCNK5, MRPL17, KCNAB2, MKNK1, FZD1, DCAKD, PTDSS1, INCA1, SPRYD4, PPP5C, OR2AJ1, BNIP3, SEC23B, ZIK1, SH3BP2, PGK1, ACO1, RPL18, SETMAR, P3H2, ASPHD1, DIPK2A, WWC2, TTF2, SNTA1, SGTA, CNDP2, EIF3I, TSPAN3, ASAP3, MX2, BMPR2, GCLM, SCN9A, TAF2, SERPINB1, PPA1, MCM8, GYG2, RGL1, ATP9A, FHL1, TOMM40, PTGES2, ERH, RBM14-RBM4, KLHDC2, PRPF19, DNAJB6, COX8A, CIAPIN1, AXIN2, BRMS1L, RPA2, PEX5, MSH2, SEC23IP, PPFIBP2, SLC49A4, P4HA1, POLR1B, PIAS3, BCAR1, PXMP2, ANKRD52, ATP7B, STX8, ABHD2, PPME1, MEF2A, HIGD2A, PHACTR1, CTSH, PDZD2, DOP1B, RAB7B, BMP4, GRWD1, HMGCS1, SLC3A2, MPZL1, LAMTOR1, HSPE1-MOB4, ITGBL1, SDHAF3, AMIGO2, YARS1, CDK5, MFSD2A, ADI1, MCM3, SLC35D1, RAI1, SYT17, MRPL3, ZFYVE21, PNPLA1, CMPK2, PPAT, SLC35B4, PON2, SMDT1, MROH8, NDUFA3, CCRL2, PIGU, SLBP, PDHB, AKT1S1, HSPB8, TCF7L1, PLSCR2, POLR3B, DCTPP1, RNF169, PSORS1C1, KSR1, CFI, C5AR1, DPH5, ATP5PO, SRSF12, SARM1, CD72, KITLG, PPP4R4, ALDH3B1, SLC25A30, SETD9, CRISPLD1, RNF185, RBM47, KRT4, ST7L, SRSF1, DOCK4, IRF7, VTN, AURKAIP1, TCAF2, POFUT4, TSC22D1, ADGRA3, PSMD3, PREP, WT1, MYO1E, SLC66A3, STRAP, MRPS11, PEBP1, CNIH1, PALLD, TRPC4, CDH6, FANCA, PSPC1, MECR, SOCS3, CRCP, PPP2R1B, SMYD2, FBXO2, ELAVL1, ANKRD37, CREG2, BIVM, KDM5B, FBXW11, UBE4B, ANAPC13, PSMB2, ARSJ, DNAAF5, ALDH18A1, AP3M1, SLC5A6, SLC16A1, DPYD, NME4, PNO1, DCPS, DNM1L, TSPAN6, TMEM63B, LBH, ATP5F1A, WDR37, NR2C1, RFTN2, TAX1BP1, TGIF2-RAB5IF, SERPINB7, PSG2, SRGN, ANAPC15, PCCB, KDR, RNFT1, TUBGCP5, ANKZF1, ATIC, RUNX1, DCXR, PRIM1, FMNL2, TBC1D2, IDE, CGN, PLSCR1, OGFRL1, PPP3CC, CNNM1, UTP11, RNF150, HACD1, GOT2, HSD17B11, KDM3A, PTPRN, RASAL2, NDUFA11, ACACB, LY96, TUBGCP3, PHLPP1, MFN2, PHF23, TGFBR1, UBP1, KCND3, POMGNT1, TTLL7, PRDX2, PUF60, PCSK6, ZBED11, AGL, ITGA5, NUDT4, MOB3C, UCP2, TUBA4A, MSC, ACOT7, FKBP5, VPS33A, STX3, IGFBP3, TXNIP, MYO5B, TGFBRAP1, SLAMF7, HK2, KGD4, NTN1, MSANTD3, CARNMT1, CAPG, LIMD1, MCMBP, TBC1D3C, DDX3X, SDHB, ARSB, KLF7, IFNGR2, POFUT3, RSAD2, DDR2, PPHLN1, SDHD, SEH1L, RIMKLB, PAICS, PPDPF, KIF21A, IPO5, LIF, RAN, MTO1, HELLS, GAR1, SPIN4, NRSN2, NRIP1, MRPS16, SMIM30, RORA, TRNP1, KCNK1, TGM2, CENATAC, NAE1, LETM2, FIGN, ATP5MF, FAM111B, GUCY1B1, RPL15, FLVCR1, NUCLEOLIN, CHAMP1, RPL35A, LITAF, BCL2L12, PLPBP, SLC2A3, TNFSF10, PRDX1, PPP2R1A, MEN1, RPL7L1, ZNF92, LTO1, PIK3IP1, RPL18A, HEATR3, CFAP251, CCDC51, TMEM141, SKAP2, NLRP1, SLC35B1, U2AF1, RBBP4, LSM7, HSPBAP1, ADGRL2, HSD17B10, H1-0, SF3B3, BICDL1, DNAJC6, EGLN3, INSIG2, DCAF13, PTDSS2, PRDX3, ATF6B, CPSF3, SLC25A6, MRS2, FHOD3, IFI27, SPR, COX4I1, PPP1R13L, NCOA7, CTTN, NDUFAB1, MBOAT1, CYB5R1, FARSB, POP1, CYB5B, MBD5, PTPN11, LONRF2, ETS1, AK2, OAS1, PBX2, IQGAP2, GLO1, SNX25, TRAPPC2L, AKR1B1, TAP2, PDE10A, STRADB, CMTM4, PLCB1, REEP1, NAT10, SLC2A14, TPD52L1, IL32, ZFHX4, TOMM5, ZFP36L2, CYP2S1, AKT2, FBLN5, PTPN1, HNRNPAB, FZD4, LSM10, STRIP2, NCBP1, PICALM, NUDT16, C2CD3, RFLNB, VPS36, PPP1CA, PGD, ALG14, SH2D4A, ALDH3A2, GNL3L, CACHD1, CASP10, API5, G6PC3, NXPH4, HOXB2, PHLPP2, VPS52, TMEM147, RAC2, RNF144B, SLC11A2, GPN3, MT1G, RBM8A, GGA2, PTRHD1, RHPN2, EIF2B3, WFS1, ARHGAP18, KLK7, PGM5, PI3, HPR, FAU, ORMDL1, ACTR3B, ERO1A, FAM149B1, ZNF584, DNAJC11, NUBP1, HIPK1, PIP5K1A, MT1X, MT1A, ACAT2, ZFPM2, PPM1D, DTX4, TFCP2, WDR5, EIF3A, RFC4, DHCR24, PUS7, FDPS, ITLN1, CLK3, ABHD17C, RBBP7, MRPL12, KPNB1, CLSTN2, SBSPON, TIPIN, PRSS8, ZNF512B, SLC7A6, TM7SF2, NRP2, SLC4A4, CAVIN2, CDIN1, E2F3, SPOCK1, ATXN7L3B, SLC25A4, GART, UQCR10, TRAM2, LYRM2, SSR1, MCRS1, HOXA2, CDC7, USP18, OLFML1, SRRT, MLF2, RAB29, PREPL, NPM3, SHISAL1, FAT4, AGPS, UBE2F, CCT3, ECI1, QPCT, PRR9, HNRNPH1, ANKRD2, UQCRQ, EWSR1, STC2, SZRD1, TMEM161A, SFXN2, MRPL15, RPL7, BMAL2, NDC1, COX7A2, M6PR, SMYD3, NEXN, SLC48A1, WFDC3, HDDC2, HSF2, POLR1A, MVK, CCND3, MRPL20, HMBS, ACACA, PLEKHB2, TERF1, IL1A, MED20, ZNF563, SHC1, MTX2, TMOD2, COL18A1, PRKAR1B, MRTO4, CEP89, ATP13A2, MACROH2A2, MOV10, SPRY1, GRIP1, NUAK2, SECISBP2L, RNF144A, FANCD2, ARFGEF3, MEX3B, INPP5D, CEP15, ARMC6, MYH10, CADM4, CALHM2, RBIS, CCDC7, MSANTD4, FOXO3, AIFM1, SGPP2, ZC3H7B, MMACHC, IFI44, PLEKHA5, MT1H, BMP6, LIMS2, CDC26, FEZ2, FAM171B, MYO10, RIDA, IRS2, GSTCD, TMEM38B, RPS26, ZNF165, SLIRP, PPIF, GCSH, DPAGT1, ENPP4, LRRC47, CRB2, SRD5A3, CD24, SURF4, MRRF, WASF2, INTS7, PSMB8, DCLK2, LSMEM1, UBIAD1, RBM45, TMEM37, SLC39A7, ASH2L, ATPAF1, DMAC2, SIPA1L3, YTHDF3, NECAP1, POLE3, DNAJC22, MRPS21, SRSF6, PPP6R1, ERBB2, GLS2, FKBP14, FASTKD2, OLR1, PPARD, CAMKMT, SSX2IP, ASAP1, TFB2M, RPL22, DNAJC8, ANAPC5, PDE4D, ABTB1, LRRN2, MAT2A, CBX6, NDUFB2, DSG2, CFAP20, MTERF3, CISD2, LCN2, DDX46, EIF4E3, SDC2, TMEM217, DPY19L3, CTNNB1, ATP5PB, TSN, THEMIS2, ARMC1, ELAC2, MIEN1, SRSF3, LTV1, HSPD1, SDCBP, SULT1A2, RPL7A, DLGAP4, MRPL18, SNRPA, OSMR, PSG7, TSLIG3B, NAA15, WSB2, FOXO6, ETFB, SNRPD3, SULT1A1, ABHD16A, FA2H, ZFP36, CCND2, PARP12, ADM, PFN2, CNOT9, SMAD1, GRAMD2A, TRMT13, RFC3, GNA13, BCL9, NARS1, MCU, PSMD12, HNRNPL, DNAJA1, C11orf68, CAD, ATP1B3, LPAR5, MIMS1, TIMM21, EIF3H, GSR, MRFAP1, SLC61A1, NALCN, BAG2, DHCR7, SMC2, HGH1, PODXL, PLLP, CCNE2, QTRT1, RPS28, PHF1, PAM, B4GALT6, MRPL24, SYNPO2L, NDEL1, DEPP1, FBN2, COA7, LXN, KLF6, SLC33A2, C1orf174, COL4A5, LRATD2, SKP2, BST2, TGFB1, METTL3, KATNAL1, HMGA1, MOCS2, LAPTM4B, GCNT2, BID, TPBG, ARHGEF26, FASN, CIBAR1, OAS2, NAV1, RNH1, DCUN1D3, KLK10, BCKDHB, HACD3, KRTAP21-3, ALAD, PLD1, ELOB, RPS10, ATP1A1, PFKP, UBE2G2, NUDT3, CTR9, TMA7, ACAT1, SIRT2, EPHA2, ECI2, HOXA5, TAS2R20, COG2, GMNN, CALB2, ZSCAN4, EIF5A, NIP7, LIMCH1, MFAP2, GXYLT1, ZNF804A, SVEP1, AHCYL2, ARRDC3, PLEKHH1, ARPC1B, TMEM45A, ATPSCKMT, UNC13D, ISOC2, NTNG1, COL5A1, ZNF121, CISD1, DEF8, TMEM200A, HSD17B12, TKT, EFR3A, SUCLG1, GTF2F2, PTPRG, BAK1, ADAMTS3, CCT4, PHACTR2, NDUFS7, MCC, DESI1, POLR1H, THSD4, KRT17, CTDSPL, HSPA4L, SCAMP1, SPRYD7, HMGCR, KCTD4, CIAO1, VEGFA, PLA2G12A, MBNL2, SYNCRIP, CYTH1, RPL11, ACSS2, HSP90AA1, ABCF2, HIVEP2, SRGAP2, SLIT3, SF3B4, SLC7A5, THNSL2, ALDH9A1, A2M, U2AF2, COL6A2, MRPL4, FGF2, BPIFC, CARS2, ADCYAP1, SLC7A7, ST6GAL2, GEMIN4, CUTA, NCOA4, ABCD3, COXFA4L2, RPS6, MRPS17, GPR176, XPNPEP1, TBC1D2B, OSBPL11, APIP, TNXB, CDC6, FTL, NECTIN2, GRAMD2B, CHD4, RNF123, DCTN5, VIM, PRMT3, IFI6, SLC16A7, ADAMTS1, CYLD, SDF4, RABGGTA, ID2, NOL9, ACOT2, RFK, EPGN, TRMT6, RAB11FIP1, SIK1, FAM234B, IL1R1, LRP11, ELFN1, NAPRT, ARHGAP20, CLCN5, YTHDF2, SERBP1, EYA4, TIMM10, CA12, OSGEP, SLC25A19, NR3C1, CYP2R1, JPH1, ASIC2, PSMC4, ABCC5, MDH2, HSDL2, ANXA9, NETO2, AMMECR1, C2CD2, FH, SLC18B1, SORL1, GFPT2, ENSA, ANKRD13A, RIGI, KCNT2, TOB1, KIRREL3, TM7SF3, EXOSC2, SNRPF, SLC20A2, AP3B2, GRB2, THEM4, GNPDA1, KCTD11, MFSD6, ARPC5, TMEM218, TMEM175, GINS3, TRA2B, KLF12, CARD16, HPS5, BCAT2, MEIS2, SNRPA1, CYP17A1, MPHOSPH6, DDOST, DCBLD1, LYPLA2, ACTBL2, WDR12, TNFSF18, SLC16A9, FUS, TGFBI, SPTSSA, IL15, COL12A1, LSS, ZC3H6, RPGRIP1L, UMPS, ZBTB4

Column: Table1.XLSX-HT29HvsN20-Unnamed_6
Caption: Click here for additional data file
Genes (828): DRD2, GRPEL1, QTRT2, PYGL, APOL1, COA3, ENO2, POLR3E, U2AF1, CISH, DNAJA1, TBC1D8B, SECISBP2L, INPPL1, TRMT6, ELAC2, TRAF5, SZRD1, COA6, LRP1, SPRYD3, EIF3B, SCFD2, RFX4, SPRYD4, RIOK1, HGH1, PLOD2, TNS4, PPIC, COPS8, VPS25, UTP6, SLC7A5, NCBP2AS2, MTA2, MKRN1, HMBOX1, POFUT4, GSTM4, VEGFA, GTPBP4, CLSTN1, LRCH3, HNRNPCL1, ETV1, MSANTD4, PRPF38A, EEF2KMT, ANKRD36, MGAT2, APOL6, TIMM8B, DDX20, SFTA2, MTHFS, YEATS2, PLIN2, NSUN2, GNL3L, MFN1, DDA1, GOLM1, PIGZ, POLR1A, SEH1L, RRP9, KMT5A, GPA33, NXPH4, HEATR3, PLXND1, HK2, INO80B, TIPIN, PHF23, SERPINB5, PIGM, PRCC, WDR77, MED17, PAAF1, SENP3, TMEM185B, NUBP1, NOX1, SCP2, DTD1, MRPS30, PABPN1, GMFB, RRP1, FOSL1, NLN, RPL7L1, YTHDF2, CACNG4, CCND1, CLK3, COXFA4L2, TJP3, GAL3ST1, FABP1, MRPL32, ITM2C, FTSJ1, DYNLL1, SLC25A19, MAP3K13, SOX9, PECR, NUP160, THSD4, HGD, SGK1, FHIP1A, AIMP2, MRPS16, ARHGAP1, PFDN4, YTHDF1, MRPL46, HCCS, GATD1, PAM, ABHD13, AEN, ZNF121, PES1, RRN3, PHAX, CHRNB1, EGLN1, ST8SIA6, SLC25A40, UTP4, GPX3, FYN, ZNF35, MYNN, LNPK, SLC35F6, NYNRIN, MRPL49, UBE2S, ULK1, PDK1, GATC, PTRHD1, FCHSD2, FBXL14, TRIM27, UTP25, AGT, NSUN7, PARP16, MYC, ATMIN, KAZALD1, TFF3, NSD3, METTL2B, PGAM1, STAMBPL1, CCT2, HSPH1, RNF25, DPH2, PITPNA, SMN1, BCKDHA, KRT19, TM4SF4, LRRC40, CHAMP1, SHH, PLA2R1, CPSF6, TMEM176B, EXOSC3, TSLIG3A, CEMIP, SLC50A1, SLC67A1, NCR3LG1, ORC5, TAF4B, CYB5R2, CAPN9, PRMT5, PSMD5, ZNF793, PDZK1, MED21, LIPE, TMEM37, ZDHHC2, PDE9A, VIL1, BTBD8, RCL1, MPDU1, EGLN3, AK4, MXI1, B3GALT6, UBALD1, LPCAT1, RORA, SORL1, SLC35B4, PPIL1, E2F4, ISG20L2, BTG3, PPFIBP2, TRNT1, SFPQ, PLD1, ARRDC3, TDG, PTBP3, THADA, PRMT6, EEF1A2, TANGO2, TOE1, ID1, SMIM24, B4GALT4, ANK3, RRP15, SF3A2, CA2, ETV5, SRM, CCNG2, FAIM2, MCAT, ASNSD1, ANXA10, SP2, PGM1, SRSF6, PNP, CREM, GLG1, LCN15, VLDLR, PDE12, RALGPS1, UBE2F, PGK1, MMACHC, TMEM176A, NR5A2, NOL10, UTP15, ZMIZ2, TMEM167A, ATP6V0A2, ALDH4A1, FOLR1, P4HA2, FAM86B1, LRRC59, MRPL47, IMP3, SPAG4, NME4, TGIF2-RAB5IF, CSPG4, SLC3A1, ANKZF1, NDRG1, AURKAIP1, KCNH2, ATP1B1, ANO6, PRKAR1B, BCAS2, RIPK3, BNIP3L, RNGTT, HCFC1, DDB2, SBF2, OXR1, SELENOW, PLBD1, GPR19, RASGRF2, HHLA2, CBFA2T2, WDR36, TPI1, PKDCC, ATP6V1C1, DRAM2, POLR1C, SPIDR, CDK19, NOL8, TXNDC9, SPPL2A, CHAC2, AMD1, PTPRR, MRPL12, EIF3J, FASTKD2, PHF3, GET3, FFAR4, SLC30A7, SPTAN1, TNIP1, IFFO2, EREG, DAPP1, SLC36A1, WDR3, CCHCR1, FAM86B2, PHF21A, NIFK, DNAJC30, SERINC5, PARL, SLC5A6, BAMBI, MRPL42, ALDOA, RLF, SNRNP40, SBSPON, POTEE, CLC, GCA, MTRR, FRY, PIK3CB, WDR75, NDUFAF2, SUSD6, CD99, CRYL1, VSIG10L, BAG2, TXNRD2, HARS1, BCAS1, TEX10, INSIG2, DESI1, NR0B2, PDK3, NPNT, TRMT10C, HEATR1, NIP7, SPRR3, HNRNPM, BLCAP, TMEM150B, ACTR1A, PTGR1, GRHL3, RHBDL2, CLIC3, FAM162A, SNRPB2, ZNRD2, TNNT1, POLR2A, NDNF, MYO6, ADAMTS6, USP42, XRCC4, ETF1, SLCO2B1, P4HA1, SRSF3, BMP2, TAF7, OTUB1, DAB2, TBXAS1, TGFBR3, SPOUT1, SLCO1B3, PFKL, DNAAF11, SLC35A4, LARP4, CCDC86, CNST, PFKP, KMT2C, POLR3H, FTSJ3, HNRNPU, ARHGDIA, PKM, CDA, JPT1, KCTD11, OGFOD1, DSG2, DYNC2I1, SLC27A4, LGALS3, CXCL16, FAM89B, UTP14A, GABPB1, SDAD1, EEF1E1, HAVCR1, THNSL2, PAG1, KRT13, ZNF280C, NOP58, TMEM171, EIF2S1, NOL11, DNM2, GATA2, GSPT1, SLC9B2, ALDH1A1, HTRA2, ADD3, FAM168A, FOXA1, NCOA5, ZNF593, TOMM5, DHDDS, MARS2, TESC, RNF128, AKR1E2, ZNF860, REPS2, RAPGEFL1, GPI, PLEKHB1, NTSR1, ST7L, GEMIN5, STRAP, CHORDC1, OVOL2, GYG2, NABP1, MRPS17, TIMM22, POU2AF3, POP1, ACTR5, PPP1R3B, CDH1, NVL, WTAP, UPK3B, TNFRSF10D, ESF1, RNASET2, UBLCP1, ATP8B1, COPRS, EIF4ENIF1, MOCS2, ZNF142, TTL, PRELID3A, CDNF, ACSS2, DAGLB, STYK1, PHLDA2, BRIX1, BHLHE40, RRS1, DHRS12, ATP6V1B1, SLC38A12, SRSF4, ERBB3, EPB41L2, ANAPC15, FASN, PPP2R2A, PRKCA, CYP2B6, LIMCH1, MPHOSPH6, UTP3, RLIG1, FERMT1, TRA2B, MOCS3, PROX1, TPD52L2, PUS7, SAR1B, L3MBTL2, POLR1G, TRMT5, BYSL, ZNF830, MPZL2, CAMK2G, MNMIP1, KDM4B, PRSS8, MRPL40, TMEM138, ENDOG, PLCE1, CFL2, E2F3, IDH2, KDM3A, PLAG1, THAP12, PHLDA1, MT2A, DUSP6, URB2, FBXL3, MAP2K3, HMBS, SEC23IP, ATXN7L3B, MCTP1, AUP1, AHR, HOMER1, MRPL27, SAMD5, SLC25A33, KIF9, ERO1A, ADM, FXYD5, HS3ST1, PIAS1, UCHL5, PBX2, ANXA13, PSME3, HNRNPC, BBX, TSLIG3B, GNPNAT1, CA9, INTS9, LDAF1, PTPRB, PLOD1, PCBP1, DYNC2LI1, MRPS23, AJUBA, FBXL17, DDX52, VSIG1, FAH, PPP3R1, FBXL20, BANF1, SLC25A44, SLC6A8, RAB7B, PSMA5, EMC6, MAX, MRTO4, YWHAH, SGTA, FAF1, SF3B4, AKT1S1, DIMT1, GLRX3, HNF1B, CNOT6L, MAK16, LRRC31, PIGW, DNAJC8, MAGED2, SLC16A1, SRRT, RASA4, ZFP36L2, DBP, CCNT1, ALDH18A1, RAN, CTSE, HNRNPH1, SNRPG, POLR3B, KCNE3, POLR1B, EIF1AX, ZNF8, NOP14, GTF2A2, TRIR, ARL2BP, DDX3X, C2orf42, PAK1IP1, ABCF2, TBC1D30, TMEM18, UBE2N, RAB35, TFB2M, ATIC, KIAA0040, GALM, CDH17, OSBPL1A, UNC119, COA7, HEPH, HIPK2, ZC4H2, RNASE1, AKR7A3, ACY3, SYT17, EFTUD2, COX11, RAB10, GPATCH4, CRLS1, CTSZ, PFKFB3, SRSF8, MRPL4, SPICE1, SETD1A, TMEM131L, CXCR4, EFNA3, DAPK1, PDCD2L, TM2D2, SMPD3, FBXO32, GALNT12, ZBTB35, WASF1, SYNCRIP, CIAPIN1, ERCC5, VGLL1, PRR15L, PITPNB, DUSP14, TCN1, CAPRIN2, EFNA1, PRELID2, PLP2, EIF4E, MAT2A, DKK1, PTCD3, SLC7A6, IDH3A, MT1A, PPRC1, FCHO1, PLK2, NT5C3B, TFF1, NUCLEOLIN, SEC16B, PA2G4, SLC11A2, KPNA1, SMAD6, HES1, INSIG1, TAS2R31, ZNF562, RNPS1, NMUR2, GAR1, WDR73, TCEA3, FAM13A, COXFA4, RPL5, PMPCA, DDX19B, DHX15, LTV1, G3BP1, MTPAP, COG2, QSOX1, SPRY4, GART, EIF2B2, LYPLA2, LCMT2, F2R, GCNT3, AKAP7, ID2, DDIT4, FAXDC2, ARMC10, AASDHPPT, POLR2K, PGAM5, FMO5, PDCD11, LLPH, AFF1, NUP88, AREG, TRUB2, NUFIP1, TIMM23, NAT10, SLC25A32, GTF3C2, CSNK1G2, INSR, EDN1, APOBEC1, DIAPH2, MT1X, DDX56, DDX27, PPP1R14B, ADGRE5, PCED1B, PNO1, TAB2, SLC52A2, NOC3L, EGR1, CNNM2, SLC4A4, LONRF3, CST6, WDR74, SGK2, HBP1, PCYT1A, SKIL, ANAPC7, ZMYND8, CBLL1, TGS1, NOC4L, RBM28, GRWD1, STIP1, TMEM141, NLE1, SACK1H, SLC17A4, YPEL2, DNAJC11, KLK11, ALDOC, SLC5A1, CTNS, POLH, GABRA2, GEMIN4, RRP12, PMM2, PRMT3, SAMTOR, CSTF2, CRABP2, TADA2A, ZBTB24, PPP1R10, ARL5A, ZBTB9, NOP16, ACP6, KITLG, PRAP1, ANKS4B, NOL7, PSMD12, NPEPPS, CLRN3, ABCE1, APLP2, MRPL36, NOL6, ABCA2, VPS33A, PWWP2A, NDUFAF4, FLAD1, GATM, UBIAD1, LYAR, DCUN1D5, TMEM245, KCNJ3, C1QBP, SLC30A4-AS1, METTL2A, SLC7A7, SLC29A4, CDON, NOL9, FOXJ2, CKMT1A

Column: Table1.XLSX-Capan-1HvsN20-Unnamed_6
Caption: Click here for additional data file
Genes (1035): XKR9, DEFB129, BBOF1, GRWD1, PBX1, PEMT, AGMAT, GSTM4, HGH1, RNF125, ZPLD1, GPX2, BCAM, RIC1, RCC1L, PRPS1, MTIF3, H2BC12L, SCAP, ST7L, TCTA, AHNAK, TBC1D30, ZC3H6, CCRL2, BTBD16, TOE1, DEPP1, SP2, CSTA, AHCYL1, GRHL3, APOBEC3D, CSTB, SWSAP1, ESCO2, TAB3, PGK1, TUBGCP4, ALDOA, WDR76, SPAG4, CPEB2, SMAGP, BLTP3A, TMEM62, APOL6, FGD6, KCNK1, TTLL12, TCAF2, CHN2, PUF60, ERO1A, AP4S1, MMD, FAM169A, CPT1A, RFC3, XRCC3, NFYC, CXCL1, EGLN1, CASP14, MPHOSPH9, APRT, RNLS, PRSS1, ATP5PB, TSEN15, NLE1, CFH, CNP, TGFBR3, ACSF2, SLCO4A1, RSRP1, LARGE2, DMC1, CRIPT, FANCA, RAD51C, H3C15, NDUFA11, NUAK1, TIMM8B, CLK1, H1-5, POP1, CFTR, KLHDC7A, RASSF4, WDHD1, H2AX, EXOSC2, SLC7A1, PLXNA3, TIPIN, IFRD2, SEMA4A, SLC41A2, SNRK, ACAA2, PRPF3, EEF1A2, HAPLN3, ERCC5, IARS1, TMEM156, TNP2, PCNA, PLEKHA8, DNAH5, STON2, USP49, SSRP1, ZNF175, SAE1, SLC25A11, NBPF14, CLSPN, WHR1, KCNE3, NPEPPS, SRM, PTGES2, RGCC, GLCCI1, CNTLN, ZNF185, BIRC3, SMYD3, H2BC9, NXPE2, PAQR5, RPL22L1, CRISP3, VGLL3, CP, MOV10, BLCAP, MEIS1, PGRMC2, CDC45, PTDSS1, SLC30A4-AS1, SEPHS1, PCCB, H4C1, TBC1D3C, EIF4EBP1, FANCF, LRIG1, TIMM10, ZNF503, MAP3K13, PYCR1, PRTG, ARRDC3, LY6G5C, FERMT1, BZW2, PRTFDC1, IYD, HLA-DRB1, ZMPSTE24, NOC4L, CYP2B6, TMEM176B, PLPP3, COA7, PAM, HIKESHI, PNMA2, GOLGA6L9, OTUB1, SMARCD2, HLA-DRA, SEMA3F, POLR3H, ELOVL6, ABCA12, IDH1, CAV2, CHST10, RIPOR2, SMARCD3, CCNG2, SLC40A1, C1QTNF3, ZNF385A, PIP5K1B, PADI1, TBC1D3K, H4C5, CBX6, RARB, PON3, SMARCD1, NECTIN4, GNL3L, MPC1, FADS2, BPIFB1, EAF2, HENMT1, RBM23, PHF20, IKZF3, LMO4, NAGLU, RNF217, EDF1, NSMCE4A, PIGL, DCAF16, KLHL28, H2AC14, GABBR2, NCBP2AS2, NQO1, MCM6, ALG1L2, PXMP2, PSPH, TFAM, PDE4D, CFAP251, POFUT4, TRA2B, ATP1A3, TIMM50, AKT2, MPDU1, ACO2, TTL, CHD3, CCDC169, SPC25, HOOK3, MAPKAPK3, DHCR24, FASN, RNF220, ADGRA2, HLA-DPB1, ACSM3, MTHFD1, CCT3, FEM1A, MRPL47, PLEKHS1, SCIN, LANCL2, CALB1, PHF1, PLCB2, NUP210, HEBP1, SNX25, TTC3, UCP2, TIMELESS, NAT10, KMT2E, MACROH2A2, NAPRT, MANF, SERPINB3, PGAP3, SH2D1B, POLR3B, TMEM91, ALDOC, SACK1H, POLR1A, ATAD2, YARS1, LGALS9, MT-ND2, FRY, MSL1, KLK1, FAM162A, SLC35A4, CEP41, ATP6V0A4, FSCN1, CDC7, CTH, ACY1, CLIC4, C1QBP, DUOXA2, MRPL46, UQCC2, MNS1, TIPARP, IL21, AVEN, SF3B4, ZNF570, QSOX1, GINS3, FAM153A, PARP1, LGALS1, TOMM34, FCGBP, GINS1, FNDC4, STK11IP, NAXE, SELENOW, CACNB3, DAPK1, SLC35F6, H2BC3, TNNC1, CASZ1, CDKL1, SH2B3, CTPS1, UROD, GBE1, CTSC, BCL7A, IL33R, AKAP12, XRCC2, TMEM45A, NUCLEOLIN, ACTR3C, SLC1A5, SPRYD4, PAG1, ZFYVE19, CFAP36, MNMIP1, TCN1, C16orf54, MOCOS, GDF15, TRIB2, ALDH2, H2AC8, LY6E, EXOG, ROPN1L, GUCY1A1, VOPP1, GKN2, TRIB3, METAP1D, ADCY4, SLC39A8, GGT1, GABRA3, ACACA, NXPH4, YWHAB, TNFAIP3, AIDA, BDNF, BSG, FNBP4, H2AC20, TMEM97, NOL11, PPIL3, ADCY3, H2BC17, SERPINB4, THBS1, MCCC2, ECHS1, H2AC11, CDIN1, SV2B, LENG8, F5, AMIGO1, H4C3, PRKACB, DLX5, AP1M2, TMT1A, H2AC21, ID2, SMAD6, CDC6, TXNL4A, TBC1D3G, FAM111B, EGR3, GMDS, CPVL, DUOX2, HLA-DPA1, DNAJC30, HSD17B10, GOLGA2, H2BC18, STOML2, COL12A1, CHAF1B, RAP1GAP, SEMA4B, UBE2D4, FAM8A1, POLE4, MOB3B, GRPEL2, DNPH1, MXI1, KCNK15, PEG10, APOBEC3C, UHRF1, FOS, PANK1, CFAP58, APOL4, PI4K2B, ATPSCKMT, SPMIP3, SLC2A3, PSAT1, ANKRD36, SPG7, TMF1, F3, FAM171B, YTHDF2, TMEM39B, PCSK9, IL1B, EPN3, TCF19, ANKRD36B, ARLN, RGS16, GINS4, GPS1, CAV1, FNDC10, CCT7, IQGAP2, ALOX5, CCDC198, PTPRM, SLC6A20, LRIG3, BRCA1, OR6B2, IPO9, AP1B1, COBLL1, UBD, CSF1, NT5C3B, AKR1B1, CNPY3, SLC29A4, RAN, PPP1R1B, IDH3A, BHLHE41, IL1RAP, NDUFAF6, PTRHD1, DPP3, AHNAK2, PRICKLE1, C1QTNF6, RNMT, ANXA9, OR2A4, GNPNAT1, ADRB2, COMMD4, APOBEC3F, AMN1, MCM2, KIF22, SLCO3A1, MMS22L, DNM3, SLC2A14, ITGA5, ANP32A, VKORC1, TMEM237, H2BC12, LYRM2, H3C11, GNG11, TBC1D3L, NDUFB11, ACAT1, MCM5, RASD2, OSMR, MRPL30, MMACHC, KSR1, ASNS, SLC7A5, CPM, GARRE1, GET3, RHBDD2, GJB5, NFIA, NBPF26, KMO, SLC38A4, C4orf46, H2BC26, APEH, GPT2, UBQLN4, MCM7, MAX, GPRC6A, CAMKMT, NDEL1, SFTA2, GABARAPL1, HNRNPAB, RBBP4, KLF7, ARAF, SLC4A11, PSME3, GEM, LRRN1, PJA2, OXCT1, RALGPS2, LIMCH1, CLDND1, NDUFA9, FAM241A, ANKRD36C, NUP188, SLC5A1, NDUFB2, FAXDC2, YPEL2, RUFY2, DTL, ZNF862, SUSD4, SLC48A1, TGFB1, HIBCH, CNIH1, DYNC2I2, SLC25A6, PHB1, MCM3, SPOCK1, EIF5A, TEX9, PRIM1, NDUFB9, SLC1A3, TIMM13, ANKZF1, NBPF8, LURAP1L, RORA, ASL, SLC26A9, MRPL3, RAC2, MBNL3, SEC24A, WARS2, DUT, GPAA1, COPS3, TBC1D3, STK33, ABHD6, LYPD6B, IL2RG, NADK2, H1-4, DKK1, PRSS2, ZRSR2, CSTF2, TARS1, IGF2BP1, WDR77, TRPC1, LBR, CARD9, PNPO, PEPD, MCRS1, MYO6, ALG14, UGT8, G6PC3, ALDH1L2, H2BC14, SAMD4A, ADM, CDT1, CYP4B1, B4GALT5, CHAC2, PTPA, CATSPERG, DNAJA3, SENP3, IGF2BP2, SLC16A1, SEMA3D, AFDN, KCTD11, H4C8, ADSL, HCAR1, USP11, RGS17, TXNRD2, DYNC2I1, ERN2, AUNIP, POGLUT1, SLC29A3, CD74, SDR42E1, HGD, H2BC13, IL20RA, KANSL1L, TAS2R4, SLC19A1, SLC7A8, CDA, CIRSR, CLEC2B, PGD, NT5E, FAIM, DHX9, ANKFN1, PTPN1, SLC60A1, RAI14, JDP2, KIR2DL4, BCS1L, VCAM1, TMEM176A, FEN1, GUK1, UBTF, HES1, LAMC2, CFAP96, EPHX4, TTLL3, HSD17B2, FIGNL1, MTSS2, DMBT1, HLA-DRB5, SIGMAR1, KLHL7, SUPT16H, PCYOX1L, CYP3A5, SIRPA, FAR2, GRHL1, NBPF9, LIPG, RBP1, PPP1R1C, SPINK5, LAD1, TP53, POLR3C, PBRM1, SPDEF, KDM3A, AP3S1, CHCHD10, GALNT14, WWOX, HYCC2, LUM, CCDC146, NHSL1, ONECUT2, OVOL2, KLK10, FAM13A, MEIS2, RANBP1, ICAM2, EZH2, DUSP15, LCLAT1, SIX1, MMP7, SLC9B2, TADA2A, MFSD12, SLC68A1, TENT4A, CASD1, LIPK, TSC22D1, DCLRE1B, CLN6, TMX1, MTR, POLD2, SAA1, CASP10, TEX30, PRDM11, HPCAL1, RLF, H2AJ, EFR3A, ZFP36L2, POLE, C4BPB, B3GALNT1, SLC20A2, PLAUR, EDAR, ANKRD12, GSTP1, SFXN4, ZDBF2, FH, CYB5R2, NABP1, SASH1, MCM4, PTPRG, BAG2, UBE2D1, MRPL11, TSLIG3B, PSMC3, SLC6A16, PDK1, CDK4, NDRG1, RIBC2, CBS, MCM10, KRT13, CACNA2D1, MET, WSB1, PPIL1, SLC3A2, LAPTM4B, GFUS, EEF2KMT, GINS2, PLA2G4A, RRP7A, GEMIN4, NUDT3, SAV1, GART, GSDMB, SHMT2, KLK6, PIK3CG, SLC6A9, SLC16A9, STC1, H2AC13, H3C7, CYP27A1, CSGALNACT1, CADPS2, KDM4A, MOB3A, CLMN, CYB5D2, FOXO1, SPG21, USP1, ABHD14A, HOXC8, AUP1, PFKFB3, PIM1, UPK2, SNTB1, HOXA11, POLE2, FBXL14, SHISA2, RASA4, SMAD1, ME1, G6PD, FKBP10, FPR3, KRT23, MECOM, PTPRR, PPFIBP2, NLRP1, AQP3, LPCAT3, VPS35L, OSGEP, OSER1, ACY3, PHPT1, H2BC21, IPCEF1, CLDN11, HOXB2, SLC19A2, MAB21L4, INSIG2, VWDE, ATP5F1D, HSD17B12, EFTUD2, ANXA4, IL1RAPL2, WFDC3, CHAF1A, MRPS16, CA13, SLC1A4, CHAC1, MAGED2, H2BC11, TRIP10, GOT2, UROS, NRG4, RNF39, DHFR, PIGS, MSX2, CHRNB1, EXO1, RELT, STEAP3, ANKRD42, EIPR1, IGFBP3, HMBS, ACOT4, PLOD2, AP2M1, CHAMP1, WWP2, MTA2, EFEMP2, TNFRSF10D, CST6, GAL3ST1, IGFBP1, H4C9, TP63, SLC43A3, PCK2, ANTXR2, RFC2, P4HA1, SESN2, ZNF709, NCR3LG1, ARMC6, TMEM209, LIPC, TBC1D15, ETV5, TSC22D2, BANK1, ZNF292, SCAMP2, SREBF2, SMN1, EIF4G1, FUT8, ZDHHC11, SLC43A1, CD69, CDC25A, JCAD, ZNF235, NR5A2, RFWD3, PPP5C, RMI2, CA9, TESC, FKBP5, SAT1, BORCS7, RCC2, SLC10A5, LAPTM4A, DDX56, MRPL24, PHGDH, MCAT, CFLAR, ZNF257, CYC1, RANBP17, APOBEC3G, NR4A1, RNASE1, SLC38A5, NHLRC3, PRSS21, RABGEF1, FNTB, E2F1, SFXN5, SCN4A, TTC32, AARS1, ATP1B1, CAPRIN2, EHBP1, AAGAB, HILPDA, LYPD3, POLDIP3, IRS2, RFC4, MERTK, SACK1A, VPS37B, CITED2, DOCK10, CCND1, STS, LDHA, H3C2, ZNRF3, EGLN3, MON2, TRIO, KLRC2, PIK3C2G, DCPS, ZC4H2, HSPBP1, PDZK1IP1, NPTXR, APOL1, GABBR1, P4HA2, COQ2, HOMER2, TMEM40, HAL, RAD23A, POU2F3, MTX1, SLC7A11, TRIM14, USP5, SKA3, TBC1D3E, DLG1, PLA2G2F, DARS1, FLAD1, RAD51, HOMEZ, SECTM1, PGM5, H1-3, APOL2, ST6GAL1, PRRG1, DHRS11, OVGP1, COX6B2, CENPV, REN, FGD4, CYB5B, OLFM4, OAS3, MB, HERC3, DDAH1, COX5A, SWI5, PTP4A3, AGPS, HERC4, GTPBP8, EGR1, NXN, ZNF713, NCF4, CHID1, KDM5C, PEX11B, SMARCB1, RBL1, STXBP6, POLDIP2, IGFBP4, DOCK5, HEPHL1, H3C10, PRKAB2, PTPRU, EGR2, IPO4, PLAU, CIB2, MTUS1, BNIP3L, CAD, ADGRE2
